Paper: PMC5077997
Gene lists read by software from the paper's tables and supplementary files (Rummagene). Names were converted to human gene symbols, whatever the organism studied; row order is not kept.

Column: oncotarget-07-32065-s002.docx-0-DNA_Gene_List_Entire_Coding_Sequence
Caption: (LeGenD). In addition, 154 genes were collected based on recent scientific and clinical literature (**Supplementary Table S1**)
Genes (49): AXL, ABCA7, ANKRD24, RNF213, ABCD3, ABCB7, CARD11, KNL1, BCL11B, BIRC3, ABCB4, ABCA4, ABCA2, BCL3, ABCA12, CARS1, ABCD1, BCL6, ABCC6, ABL2, ARNT, ATIC, CACNA1E, BCR, BRAF, ABCC8, MLLT11, ABCG8, BCL2, BIN2, BRCA1, ABCG5, ASXL1, ABL1, BCL7A, ABCC2, BCL11A, CAPRIN1, ATM, ABCA1, ALK, BCL9, BAX, BIRC5, BCL10, BAALC, BTG1, MLLT10, ABCC9

Column: oncotarget-07-32065-s002.docx-0-DNA_Gene_List_Entire_Coding_Sequence_1
Caption: (LeGenD). In addition, 154 genes were collected based on recent scientific and clinical literature (**Supplementary Table S1**)
Genes (48): CRBN, CREBBP, CBL, DDX10, CD86, DNAH9, CCND2, CNTRL, CXCR4, DDX4, CCDC6, DEK, EGR1, DNMT3A, CSF3R, CISH, CBFB, CLTCL1, CD48, CLC, CD80, ELL, CD28, CCND1, CDK6, CEBPA, CDK5RAP2, CPSF6, CRLF2, CHEK2, CBFA2T3, CBLB, CD58, DNMT3B, CCDC88C, CLTC, CD44, CBLC, CDC23, ELF4, DNMT1, DDX6, RUNX1T1, DIS3, COL1A1, CAV1, CDX2, E2F4

Column: oncotarget-07-32065-s002.docx-0-DNA_Gene_List_Entire_Coding_Sequence_2
Caption: (LeGenD). In addition, 154 genes were collected based on recent scientific and clinical literature (**Supplementary Table S1**)
Genes (52): ELN, FLT3, EPS15, ARHGAP26, ETV6, ACSL6, HOXA10, KDSR, HLF, GPHN, HOXA11, EWSR1, FSTL3, EZH1, FOXO3, GMPS, EVI2A, FIP1L1, ETS1, GOLGA4, FGFR3, GATA3, MECOM, GATA2, FANCA, TLX1, TLX3, HNRNPK, FNBP1, FBXW7, FGFR1, HIP1, ERG, GATA1, CEP43, HOXA9, BRINP3, HLA-E, EZH2, GAS7, CLP1, EP300, MNX1, FUS, ESR1, GIT2, HLA-G, FGFR1OP2, FCGR2B, HOXA13, FOXP1, EVI2B

Column: oncotarget-07-32065-s002.docx-0-DNA_Gene_List_Entire_Coding_Sequence_3
Caption: (LeGenD). In addition, 154 genes were collected based on recent scientific and clinical literature (**Supplementary Table S1**)
Genes (49): SUV39H2, KDM1A, KDM3A, FCRL4, HOXC13, JAK2, HOXD11, KDM4A, IL3, IL4, EHMT2, KIT, ITK, ITGB2, IDH2, JMJD6, ICAM1, KDM4B, JAK1, IL15, IL18, IRF8, ITGB1, SUV39H1, JAK3, HOXD13, IKZF1, IL27, IL2, IRF1, ID4, ID2, KDM5C, IL10, HOXC11, ITGA2, IDH1, KDM2A, KDM6A, KDM5B, IL1B, IFNG, IL6, KDM5A, ID3, KDM3B, KDM5D, KDM6B, KDM2B

Column: oncotarget-07-32065-s002.docx-0-DNA_Gene_List_Entire_Coding_Sequence_4
Caption: (LeGenD). In addition, 154 genes were collected based on recent scientific and clinical literature (**Supplementary Table S1**)
Genes (42): SET, LCP1, NSD1, AFDN, MAGEA1, AFF3, KRAS, LMO2, KMT2C, MLLT10, LCK, MAFB, FOXO4, KAT6B, KMT5B, MLLT3, MLF1, MECOM, LPP, LYL1, LDB1, MLLT6, DOT1L, SMYD2, KMT2E, PRDM2, MLLT1, MRTFA, SETDB1, KMT5A, KMT5C, MN1, TET1, AFF1, KAT6A, MALT1, SETD7, EHMT1, LASP1, LMO1, SETDB2, KMT2A

Column: oncotarget-07-32065-s002.docx-0-DNA_Gene_List_Entire_Coding_Sequence_5
Caption: (LeGenD). In addition, 154 genes were collected based on recent scientific and clinical literature (**Supplementary Table S1**)
Genes (50): PHF6, NSD1, MYD88, NR4A3, MSI2, MUC1, NRG3, PHF13, NUP98, NTRK1, PBX2, NSD2, MSN, PIK3CA, MSH4, PDCD1, PDCD10, PADI4, NF1, NUP214, PBX1, MPV17, PCSK7, PICALM, MYO18A, NIN, MPL, ERCC6L, NOTCH3, PCM1, NRAS, NFE2, MYH11, NFKB2, MTCP1, NSD3, PDGFRB, PDGFRA, MYC, OMD, PAX7, NPM1, NDE1, PER1, PAFAH1B2, NOTCH1, MYH9, KAT6B, NCOA2, PBX3

Column: oncotarget-07-32065-s002.docx-0-DNA_Gene_List_Entire_Coding_Sequence_6
Caption: (LeGenD). In addition, 154 genes were collected based on recent scientific and clinical literature (**Supplementary Table S1**)
Genes (49): RAP1GDS1, PML, SPHK1, SET, PMS1, RAD50, PRDM16, RAD21, STAG2, SELL, RUNX1, RECQL4, SPECC1, PTEN, SMC3, STRN, PTPRD, SEPTIN6, PIM1, PRAME, POU2AF1, PRF1, RARA, PRTN3, SH3GL1, SPRY3, SF3B1, RPN1, CARM1, SEPTIN5, PRMT7, PTPN11, RYR1, RUNX1T1, PTCH1, SPRY4, ABI1, RGS2, MECOM, RB1, SRSF2, PRMT1, PRMT5, STIL, PKD1L2, KAT6A, RABEP1, SETBP1, SMC1A

Column: oncotarget-07-32065-s002.docx-0-DNA_Gene_List_Entire_Coding_Sequence_7
Caption: (LeGenD). In addition, 154 genes were collected based on recent scientific and clinical literature (**Supplementary Table S1**)
Genes (44): TBX21, TFG, TNFAIP3, NR4A2, TLR2, NSD3, WT1, TFPT, THRA, TRIM24, TPM4, TLR1, TNF, TLR4, KDM6A, VHL, ZNF521, TAF15, ZBTB16, TCL1B, TP53, TET2, TET1, TTL, TLX1, TAL2, TNFRSF17, U2AF2, TCF3, WDR48, U2AF1, TPM3, TLX3, TRIP11, THAP1, TAL1, TLR9, TOP1, ZNF384, ZMYM2, IKZF1, TP53BP1, TLR3, TCL1A

Column: oncotarget-07-32065-s004.docx-0-Gene_name
Caption: Mutations of some genes like DNMT3A, IDH2, NRAS, TET2 and WT1 were shown in **Supplementary Table S3**
Genes (6): NRAS, TET2, DNMT3A, WT1, RNF213, IDH2

Column: oncotarget-07-32065-s003.docx-0-Gene
Caption: 3.6 mutations per sample were remained and 101 of 410 genes analyzed were identified (**Supplementary Table S2**)
Genes (103): EHMT1, IKZF1, FANCA, HOXD11, IDH1, RUNX1T1, KRAS, ABCA2, NSD3, ABCC9, EVI2A, TPM3, ASCL1, FOXO4, NPM1, SPRY4, ATM, PCSK7, MLLT11, NRG3, ABCG8, PRAME, LASP1, DNMT3B, KDM6A, DNMT1, FOXP1, SF3B2, NSD2, RPN1, IDH2, DNMT3A, LYL1, STRN, HOXD13, FGFR3, NR4A3, TLX1, CXCR4, ESR1, CEBPA, DOT1L, KIT, MBD1, JAK2, U2AF1, STAG2, ITGA2, NUTM1, TET2, TLX3, TP53, GAS7, BAX, PTPN11, ASXL1, RAD21, BTG1, BIRC5, MSH4, ETV6, RUNX1, SRSF2, CD44, MAF, RABEP1, CD28, STIL, LONP1, PSMD2, NF1, FIP1L1, NCKIPSD, BRINP3, SMC3, NFE2, TTL, TLR9, NOTCH3, WT1, FBXW7, MYDGF, FNBP1, NRAS, HOXA9, MYC, PICALM, GOLGA4, CBLB, PAX7, CACNA1E, FLT3, RAD50, TAF15, PBX1, RNF213, ID4, SF3B1, MMACHC, PHF6, CCDC88C, NTRK1, KMT2B
